Gene lists read by software from the paper's tables and supplementary files (Rummagene). Names were converted to human gene symbols, whatever the organism studied; row order is not kept.

Genes (6): SCD SCD5 HDAC5 HDAC2 HDAC4 HDAC3
Column: 41598_2024_74716_MOESM2_ESM.xlsx-Clone_data-Table_S1_Genotypes_of_single_clones

Paper: PMC11484757
